Paper: PMC12630431
Gene lists read by software from the paper's tables and supplementary files (Rummagene). Names were converted to human gene symbols, whatever the organism studied; row order is not kept.

Column: 12672_2025_3956_MOESM1_ESM.docx-0-Gene_Symbol
Genes (21): ANKLE1 RGPD1 FGFR2 CCDC91 CCND1 ESR1 CASP8 MAP3K1 NEGR1 CLPTM1L STXBP4 CRLF3 CDKN2A SLC22A5 TERT TOX3 MRPS30 ZBTB38 APOBEC3B LSP1 SLC4A7
